Gene lists read by software from the paper's tables and supplementary files (Rummagene). Names were converted to human gene symbols, whatever the organism studied; row order is not kept.

Genes (5): LILRB1, LILRB2, LILRB3, LILRB4, LILRB5
Column: v1.xml-Table_1-Gene

Paper: PMC13738121
